Gene lists read by software from the paper's tables and supplementary files (Rummagene). Names were converted to human gene symbols, whatever the organism studied; row order is not kept.

Genes (5): SLCO1C1 SLCO3A1 SLCO6A1 SLCO5A1 SLCO1A2
Column: v1.xml-Table_3-Human

Paper: PMC2822128
